Paper: PMC7041535
Gene lists read by software from the paper's tables and supplementary files (Rummagene). Names were converted to human gene symbols, whatever the organism studied; row order is not kept.

Column: pb-6-75.nxml--Unnamed_0
Caption: Similarity of the six factors used for reprogramming between marmoset and baboonSOX2OCT4KLF4LIN28c-MYCNANOG
Genes (5): NANOG, POU5F1, SOX2, KLF4, LIN28A
